Paper: PMC4743009
Source: Rummagene, which extracts columns of genes from supplementary tables. Genes are given as human symbols even where the study used another organism, and not in the table's order.

Column: ncomms10615-s2.xlsx-bis_res_samar_txt-Unnamed_4
Caption: Supplementary Data 1Differential splice junctions of SF3B1-mutant versus SF3B1-wild-type uveal melanoma tumors
Genes (993): A2M, AARS1, AARS2, AASDH, ABCB5, ABCB7, ABCC5, ABCF2, ABCF3, ABHD16A, ACAA2, ACAP3, ACBD4, ACD, ACOT8, ACSF2, ACTB, ACTR10, ACTR5, ADD1, ADHFE1, ADIPOR1, AGBL3, AK2, AKAP8L, AKT2, AMBRA1, AMDHD2, AMFR, AMT, ANAPC1, ANAPC2, ANAPC7, ANK2, ANKRA2, ANKRD11, ANKRD13A, ANXA7, AP2B1, AP5Z1, APBB1, APBB3, APOL2, APP, APPL2, ARAP1, ARFGAP2, ARHGAP1, ARHGEF40, ARL1, ARMC9, ARMH3, ARSL, ASAH1, ASIC3, ATAD1, ATF1, ATF6B, ATG2A, ATG4B, ATP10A, ATP11A, ATP1A1, ATP5F1A, ATP5F1C, ATP5MC2, ATP5PD, ATP6V1A, ATP6V1G1, ATP8B2, ATPAF1, ATPAF2, ATXN2, ATXN2L, ATXN7L3, AVL9, BACE1, BAG6, BAIAP2L1, BBS2, BCAM, BCL2L1, BDH1, BFAR, BIRC6, BIRC7, BLTP2, BNIP3, BOD1, BRD9, BRF1, BRI3, BRK1, BRPF3, BSG, BTF3, BTN2A1, C12orf76, C14orf119, C17orf75, C1D, C4A, C5orf22, C6orf89, CAAP1, CABLES1, CALHM2, CAMTA2, CANT1, CAPN2, CAPN3, CAPRIN1, CARS2, CASC3, CASD1, CAV1, CBS, CBY1, CC2D1A, CC2D2A, CCDC32, CCDC74A, CCDC9B, CCL28, CCNB1IP1, CCND3, CCNL2, CCT4, CCT5, CD44, CDC16, CDC42BPB, CDK2, CDK20, CDK4, CDK5RAP1, CDK8, CEBPZOS, CEP43, CFAP68, CFH, CHTF18, CHTF8, CIAO1, CIAPIN1, CIB1, CIRBP, CKS1B, CLASRP, CLIP2, CLK2, CLNS1A, CLPTM1L, CLSTN1, CMTR1, CNPY3, COA1, COASY, COG1, COL23A1, COL27A1, COLEC11, COMT, COQ4, COQ8B, COX19, COX4I1, CRTAC1, CRTC2, CSAD, CSDE1, CSK, CSNK1D, CSNK1E, CSNK2A2, CTDNEP1, CTPS1, CTSL, CTU2, CUEDC2, CUL1, CUL4A, CUL7, CUL9, CXXC1, CYB561, CYB5R1, CYFIP1, DAAM2, DAP3, DAZAP1, DCAF16, DDB1, DDHD2, DDIT3, DDR1, DDX27, DDX42, DEAF1, DET1, DGCR2, DHRS4L2, DHX35, DHX38, DHX8, DIABLO, DIP2A, DLG1, DLST, DMPK, DPCD, DPH5, DRC4, DRG2, DSTN, DUS3L, DUS4L, DUSP22, DVL2, DVL3, DYNC1I2, DYNC2H1, DYNC2I2, DYNC2LI1, DYNLL1, E2F4, EDEM2, EDNRB, EEF1D, EFEMP2, EFTUD2, EHMT2, EI24, EIF1B, EIF2B2, EIF2B4, EIF2B5, EIF2S3, EIF3B, EIF3F, EIF3H, EIF4A2, EIF4B, ELP2, EMC10, EMC2, EML3, ENDOV, ENO1, ENOSF1, ENTPD1, ENTPD6, ENTREP1, EPG5, EPS8L2, ERBIN, ERGIC3, ERP29, ESRRA, ESYT1, ETNK1, ETV5, EXOC3, EXOSC7, EXOSC8, FAM114A1, FAM149A, FAM193B, FAM228B, FAM234A, FAM76B, FANK1, FARP2, FASTK, FASTKD1, FBH1, FBXL19, FBXL2, FBXW4, FBXW5, FCGRT, FCSK, FDPS, FEZ2, FGFR1, FHIP2B, FHL2, FHOD1, FIG4, FKBP10, FKBP11, FKBP15, FKBP7, FLCN, FLNB, FNBP4, FOXRED1, FTSJ1, FUBP1, FYN, FYRD1, GAK, GALNT11, GALT, GANAB, GATD1, GBA2, GCLC, GCSH, GGA1, GGA3, GGNBP2, GIGYF2, GIT1, GK5, GLO1, GMPR2, GNA13, GNPTG, GOLGA2, GORASP1, GPAT4, GPNMB, GPR108, GPR143, GPR161, GPS1, GPX1, GRHPR, GRK2, GRN, GRTP1, GSAP, GSDMD, GSTK1, GSTZ1, GTF2F2, GTF2I, GTF2IRD2, GTF2IRD2B, GUK1, GUSB, GYPC, H2AZ1, HACL1, HADHA, HAUS4, HAX1, HCFC1, HDAC10, HDHD2, HDLBP, HEBP2, HIGD1A, HIGD2A, HINT2, HIP1R, HLTF, HMG20B, HNRNPA2B1, HNRNPD, HNRNPK, HP1BP3, HS1BP3, HSF4, HSPA4, HSPA8, HSPBP1, HTT, HYI, IARS1, IDS, IDUA, IFT140, IFT172, IGBP1, IGF1R, IGSF11, IKZF5, IL17RC, ILRUN, INCENP, INF2, INO80B, INPP1, INPP5B, INPPL1, INTS9, INVS, IQCK, IST1, ITFG1, ITM2C, ITPK1, KANSL3, KCNQ5, KCTD9, KDM4A, KHDRBS1, KIAA0319L, KIF25, KIFC2, KLC4, KLHDC1, KMT2D, KPNA1, KPNA6, KPNB1, LAPTM4B, LARS1, LAS1L, LDHA, LETM1, LETMD1, LIG3, LONP2, LONRF1, LPIN1, LRPPRC, LRRC27, LRRC47, LSM14A, LTAP1, LY6E, LYNX1, LYPLAL1, LYRM9, MACF1, MAGED1, MAMSTR, MAN1B1, MAN2A2, MAN2C1, MAP2, MAP2K5, MAP2K7, MAP3K7, MAP4, MAPK1, MAPK8IP2, MAPK8IP3, MAPKAP1, MAPT, MARK3, MAST2, MAVS, MBTPS2, MCAM, MCCC1, MCCC2, MCM3AP, MCRS1, MDC1, MDH1, MECP2, MECR, MED13L, MED17, MED4, MED6, MEGF8, MELTF, METAP1, METTL1, METTL16, METTL22, METTL26, METTL3, METTL5, MFF, MFGE8, MGST3, MICAL1, MICOS13, MIMS2, MINDY4, MINK1, MITD1, MITF, MLH3, MLLT10, MLPH, MMP14, MMS19, MMUT, MNMIP1, MORN2, MPC1, MPDU1, MPRIP, MPV17, MRE11, MROH1, MRPL22, MRPL3, MRPL4, MRPL40, MRPL46, MRPL9, MRPS10, MRPS18C, MRPS27, MRPS9, MSTO1, MTA1, MTCH1, MTERF1, MTERF2, MTFR1, MTFR1L, MTMR3, MTREX, MUL1, MVB12B, MVP, MYG1, MYL6, MYL6B, MYO19, MYO5A, MYRF, NAA10, NAA16, NACC2, NADSYN1, NAGA, NAGLU, NARS2, NASP, NAT10, NAT9, NBAS, NCSTN, NDRG3, NDST2, NDUFAF4, NDUFAF6, NDUFB1, NDUFB8, NDUFC1, NDUFV1, NEDD9, NEK3, NEK9, NET1, NEURL4, NFE2L2, NFYA, NHP2, NINL, NISCH, NIT1, NMRK1, NMRK2, NOMO1, NONO, NOP58, NOXA1, NPLOC4, NPR2, NQO2, NRP2, NRSN2, NSMCE4A, NSMF, NT5C3A, NTAN1, NUCB1, NUCKS1, NUDT15, NUDT17, NUDT2, NUDT3, NUP205, NUP58, NUP88, NUP98, OAS1, OGDHL, OS9, OSBPL1A, OXA1L, OXNAD1, P2RX6, P4HA2, P4HB, PA2G4, PABPC4, PACRGL, PACSIN2, PAK1IP1, PAM, PAM16, PARVB, PAX3, PBXIP1, PCNP, PCNX3, PCYT2, PDAP1, PDCD11, PDCD4, PDLIM7, PDXDC1, PDZD4, PEF1, PEX5, PFDN5, PFKL, PFN1, PHB2, PHF20L1, PHGDH, PHYKPL, PIGF, PILRB, PIP4K2A, PLD3, PLEKHA4, PLEKHM1, PLOD1, PLXNA3, PLXNB1, PLXND1, PMEL, PML, PNKP, POGZ, POLG, POLH, POLR1D, POLR1E, POLR2C, POLR3C, POM121C, POMZP3, PPIH, PPM1M, PPOX, PPP2R3A, PPP2R5A, PPP3CB, PPP6R2, PPP6R3, PRDM4, PRDX3, PRELID3A, PRICKLE3, PRKCD, PRKCI, PRKCSH, PRKDC, PRPF3, PRPF38A, PRRC2A, PSMA6, PSMA7, PSMB1, PSME2, PSMG1, PSPC1, PTDSS2, PTGR1, PTP4A3, PTPN21, PTPRJ, PTTG1, PTTG1IP, PWP2, PXDC1, PYGB, R3HCC1, RAB11FIP1, RAB11FIP3, RAB17, RAB1A, RAB38, RAB40C, RAB4A, RABGAP1, RABGGTA, RABGGTB, RABL2A, RAC3, RACK1, RAD17, RALGDS, RAP1GAP, RAPGEF1, RBM18, RBM26, RBM4, RCCD1, RECQL, RETREG2, REXO2, RGL2, RGS3, RHNO1, RHOT2, RIC1, RIC8A, RIDA, RIOK1, RIPK2, RMC1, RMP64, RNF214, RNF31, RNF38, RNF40, RNH1, RNLS, RNPEPL1, ROMO1, RPL10A, RPL15, RPL19, RPL27A, RPL32, RPL37A, RPL4, RPL8, RPRD1A, RPS11, RPS15A, RPS19, RPS27A, RPS6KB1, RRBP1, RRP8, RTF1, RTF2, RTKN, RTTN, RWDD4, RXRB, RXYLT1, SAFB2, SAP30BP, SARAF, SART3, SCAF1, SCFD1, SEPTIN8, SERBP1, SERPINB1, SERPINB6, SERPING1, SETD4, SF3A2, SGSH, SGSM2, SGSM3, SH3BP2, SH3D19, SH3TC2, SHF, SHFL, SHKBP1, SHPK, SHROOM1, SIPA1, SIRPA, SIRT2, SIRT5, SKIC2, SLC11A2, SLC12A7, SLC18B1, SLC24A5, SLC25A1, SLC25A13, SLC25A16, SLC25A39, SLC26A6, SLC27A3, SLC2A11, SLC33A1, SLC35A3, SLC35D2, SLC35H1, SLC36A4, SLC37A4, SLC38A9, SLC3A2, SLC41A3, SLC44A3, SLC4A3, SLC67A2, SLC6A15, SMARCA1, SMARCA5, SMARCD2, SMIM20, SMNDC1, SMOX, SMPD1, SMURF2, SNRPA, SNRPN, SNU13, SNW1, SNX1, SOAT1, SORBS1, SPAG7, SPATA20, SPATA24, SPG11, SPG21, SPHK2, SPIDR, SPSB3, SRRM1, SRSF1, SRSF5, SRSF7, SSRP1, ST3GAL6, ST7, STARD3, STAU2, STIM1, STIP1, STK16, STK24, STK25, STK32C, STRADB, STX10, STX4, SUCLG1, SULT1C2, SUN1, SUPT5H, SUPV3L1, SYNE2, SYVN1, TAF11, TAF15, TAF1D, TBC1D15, TBC1D16, TBC1D17, TBC1D20, TBCA, TBP, TCEA2, TCERG1, TCF25, TCF7L2, TCP11L1, TCTN1, TCTN3, TECPR2, TESK1, TEX30, TFG, THOC1, THRA, THTPA, TIGD6, TIMCC, TIMM17B, TJAP1, TLCD5, TM7SF3, TMC6, TMCC2, TMEM14C, TMEM179B, TMEM208, TMEM214, TMEM218, TMEM254, TMEM50B, TMEM63A, TMEM87A, TMEM94, TMPRSS5, TNFRSF14, TOR1AIP2, TOX4, TPCN2, TPP2, TPR, TPT1, TRA2B, TRABD, TRAPPC14, TRAPPC6B, TRIM16, TRIM3, TRIM37, TRIM38, TRIM39, TRIP12, TRMO, TRNT1, TRPM1, TSC1, TSC22D1, TSG101, TSPAN14, TSPAN9, TSPO, TTC3, TTC8, TTI1, TTLL4, TUBB4A, TUBGCP2, TUBGCP6, TUT4, TXN, TYR, UBA1, UBA7, UBALD1, UBAP2, UBE2D3, UBE2G2, UBR5, UBXN1, UBXN11, UBXN2A, UCKL1, UFC1, ULK3, UNC45A, UNG, UQCC1, USP19, USP34, USP39, USP54, UTP14A, UXS1, VARS2, VEGFB, VILL, VPS11, VPS33B, VPS51, VPS8, WARS1, WASHC5, WDR26, WDR90, WRAP73, WRNIP1, WSB1, XPO6, XPO7, YBEY, YIF1A, YTHDC1, YWHAB, YY1AP1, ZBED5, ZC3H7B, ZCCHC17, ZDHHC16, ZFAND5, ZFYVE16, ZFYVE19, ZFYVE26, ZFYVE27, ZMIZ2, ZMYM2, ZNF106, ZNF207, ZNF219, ZNF280D, ZNF397, ZNF410, ZNF428, ZNF512, ZNF513, ZNF561, ZNF638, ZNF671, ZNF677, ZNF692, ZNF706, ZNF76, ZNF771, ZNF783, ZNF862, ZNF875, ZRANB1, ZSWIM8
